Paper: PMC11909804
Gene lists read by software from the paper's tables and supplementary files (Rummagene). Names were converted to human gene symbols, whatever the organism studied; row order is not kept.

Column: 12935_2025_Article_3690.nxml-Table_2-Target
Genes (11): IGF1R, ABCB1, HSP90AA1, STAT3, MET, MCL1, EGFR, BRAF, ERBB2, ABCG2, PTPN11

Column: 12935_2025_3690_MOESM3_ESM.xlsx-Sheet1-Unnamed_1
Genes (22): MET, TACR1, TNFRSF10A, EGFR, CYP1A2, AXL, RET, ABCB1, MCL1, EPHB4, ABCG2, IGF1R, HSP90AA1, STAT3, HSP90B1, ERBB4, PTPN11, ERBB2, HDAC3, BRAF, CYP3A4, CDK7
